Paper: PMC6002076
Gene lists read by software from the paper's tables and supplementary files (Rummagene). Names were converted to human gene symbols, whatever the organism studied; row order is not kept.

Column: pone.0198954.s007.docx-0-Unnamed_0
Caption: TaqMan® Fast Real Time PCR System (Applied Biosystems). Primer pairs used are listed in **S1 Table**  List of gene-specific primers used for RT-qPCR for gene expression studies.(DOCX)  Click here for additional data file
Genes (7): DLX5 GATA3 MYO7A NANOG PAX2 PAX8 POU4F3

Column: pone.0198954.s008.docx-0-Gene_Name
Caption: for 30 min. Then, samples were incubated overnight at 4°C with specific primary antibodies (**S2 Table**)  List of antibodies used in immunocytochemical marker expression studies.(DOCX)  Click here for additional data file
Genes (28): ATOH1 DLX3 DLX4 DLX5 DUSP6 EYA4 FOXI1 GAPDH GATA3 HES1 HES5 HES7 HMX3 KLF4 LFNG MYO7A NANOG OTX1 OTX2 PAX2 PAX8 PHOX2B POU4F3 POU5F1 SALL4 SOX2 SOX3 SPRY1
